Paper: PMC6491619
Source: Rummagene, which extracts columns of genes from supplementary tables. Genes are given as human symbols even where the study used another organism, and not in the table's order.

Column: 41467_2019_9938_MOESM4_ESM.xlsx-1b-Figure_1b; 41467_2019_9938_MOESM4_ESM.xlsx-2b-Figure_2b; 41467_2019_9938_MOESM4_ESM.xlsx-2b-Unnamed_4; 41467_2019_9938_MOESM4_ESM.xlsx-2b-Unnamed_9; 41467_2019_9938_MOESM4_ESM.xlsx-2b-Unnamed_13; and 3 more
Caption: reagents will be distributed via CDI Labs upon reasonable requests. Source data underlying Fig. **1**  Source Data
Genes (315): GPR183 HRH4 FZD3 GPR107 GPR63 ADGRF5 MRGPRE TBXA2R FZD4 GPR152 TAAR8 ADGRA1 FFAR3 GPR160 NPBWR1 DRD3 CRHR2 NPY4R F2R TPRA1 CHRM4 RXFP4 GPR137 CXCR6 P2RY12 MRGPRX4 PTAFR MC3R FZD6 CCRL2 GPR101 ADGRF1 PTGFR DRD2 GPR156 HCAR1 ACKR1 ADORA1 GHRHR HTR2B HCAR3 OPN3 FPR1 ADCYAP1R1 TRHR ADRA1A MC2R GPR132 GPR153 TAAR5 GPBAR1 P2RY2 C5AR2 TACR2 SSTR1 CNR2 FZD8 PTGER2 CCR5 GPR158 ADORA2A HTR7 GPR21 NPY2R ADORA2B PROKR1 CXCR3 ADGRG3 BRS3 MRGPRF FSHR P2RY13 AGTR1 MC1R GPR55 CRHR1 LPAR3 GPR176 TAAR6 C5AR1 PTGER4 FPR3 GPR32 GPR143 GPR20 ADORA3 ADRA1B ADGRF3 QRFPR EDNRB GPR12 GPR161 GPR52 GPR15 ACKR3 TSHR MCHR1 ADGRB3 ADGRG7 ADRA2A GPR35 PTH2R CXCR2 ACKR5 F2RL1 HTR1B S1PR1 TAAR9 XCR1 PTGDR2 CASR HTR1E DRD4 ADRA1D GPR22 MC5R S1PR3 F2RL2 CCKBR PTGIR MAS1 CHRM2 GPR142 SCTR GPR3 OPN5 GPR83 GPR27 CXCR5 SSTR3 NPFFR1 MRGPRX2 GLP1R GRM3 GPR141 CNR1 ADRB2 CMKLR1 GPR150 GPRC5B GRPR OPRD1 ADGRE3 GPR50 CCR1 HCRTR2 PTGER1 GPR37L1 SSTR2 ADGRL1 PTH1R RXFP1 TACR1 OR51E1 ADGRL4 GPR85 P2RY10 CX3CR1 HTR4 OPRL1 GRM7 LPAR2 VIPR1 GPR19 CCR9 ACKR4 LPAR1 ADGRG1 GPR62 GPRC5C LTB4R HTR6 GRM2 AGTR2 BDKRB1 P2RY1 MLNR GPR39 DRD1 FZD10 SMO GRM1 P2RY4 GPR18 NMUR2 HRH1 ADRB3 OPRK1 HTR1D CXCR1 S1PR5 GPR146 GPR171 CCR7 ADGRF4 NPY1R SSTR4 C3AR1 PTGDR CYSLTR2 ADGRE2 LPAR6 EDNRA CHRM5 LGR5 GPR17 BDKRB2 GPR25 AVPR2 GPR84 SUCNR1 CCR8 ADGRG5 TAAR1 GPR26 GRM4 VIPR2 APLNR CCR3 OXGR1 FFAR1 LHCGR FZD5 FFAR2 PROKR2 LPAR5 OXER1 GPR65 GPR88 GNRHR GPR75 CCR10 S1PR4 CMKLR2 GALR2 OPN4 P2RY6 GALR3 NPSR1 NPBWR2 LGR4 NTSR2 HRH2 GPRC5D GPR4 GPR34 CYSLTR1 TAAR2 GIPR HTR2C GPR61 CCR4 RXFP3 MRGPRX3 P2RY14 NPFFR2 GPR37 KISS1R GPR42 HTR1A GPR6 CCR6 GHSR CALCR PRLHR HCRTR1 GPER1 F2RL3 LTB4R2 CXCR4 CCR2 GPR68 ADGRG2 GPR139 S1PR2 UTS2R SSTR5 PTGER3 P2RY8 GABBR1 GPR45 DRD5 GPR151 GPR82 GPR78 HTR1F ADRA2B FZD7 ACKR2 GABBR2 GPRC5A NTSR1 FPR2 OPRM1 GRM8 GPR148 OXTR GPR119 CHRM1 GPR31 GLP2R GPR135 HTR5A CALCRL LPAR4 ADGRE1 MTNR1A GPR162 CHRM3 GCGR ADGRB1 P2RY11 GPR149 MRGPRD NMUR1
